Gene lists read by software from the paper's tables and supplementary files (Rummagene). Names were converted to human gene symbols, whatever the organism studied; row order is not kept.

Genes (32): NAF1 STPG4 ZNF222 RHBDL2 CHRD OPN1MW ORMDL3 JCAD CELA2A TNK2 ACTMAP LRRC8B C1QTNF1 ATL2 PATE2 TNXB HAAO KDF1 ARHGEF18 SMAP1 TRIM46 WDR74 ALPL CLDN16 TNNI3 SEC61A2 KRT39 WDR5B RIT2 ZNF7 XPNPEP3 KRTAP10-12
Column: 13258_2014_Article_253.nxml--Gene_symbol
Caption: of tBHQ (57 genes). Among them AKR1B10, FCER1G, AKR1B1, AKR1B15, AADAC, GRK5, HDAC9, AKR1C1, CYP**4**  Top 50 gene records with increased expression (p < 0.05) in NRF2 siRNA-treated AsPC-1 cellsCD36 D, O, MDUSP5DPYSL3 MALPP D, OITGA10CITED4EEF1A2CORO6IL32 MHAP1SHANK3TMEM86BREEP6TMEM151ACCDC74AHLA-B D, O, MCHST13HAS3 MTRIM36MGAT1TGM2 D, O, MFABP3 D, O, MCLDND2IGFBP6FHL1CTSH D, OLOC645553CXCL5 MRENBPCYR61 O, MNR4A2 O, MCD7KRT80TIMP2 O, MMMP11 MLOC201175PMP22CNKSR3PRNP OTRPM6VASNKCNMB4NBL1IFITM1

Genes (27): HAP1 CLDND2 KRT80 CHST13 VASN CORO6 MGAT1 PMP22 REEP6 SHANK3 CCDC74A CITED4 TMEM151A NBL1 EEF1A2 FHL1 TRPM6 CNKSR3 TRIM36 RENBP DUSP5 IGFBP6 KCNMB4 IFITM1 CD7 TMEM86B ITGA10
Column: 13258_2014_Article_253.nxml--Symbol

Genes (158): LGALS1 TFF1 TFF3 MTR SLC2A5 MPRIP ASPH IL32 CYP1A1 APP CTSB ALDH3A1 EPHX1 SERPINB5 SLC35A3 RGS10 NFE2L2 ASGR1 UGDH C9orf152 MGAT1 SLC16A5 ABCB6 ABCC3 SHANK3 HAS3 CD7 BIN1 ME1 AKR1B10 SPDEF PLA2G10 PROS1 NREP ZNF467 SOD2 CHPF KISS1 SLC35F5 TGM2 CCDC34 CXCL5 MFSD1 ALPP KDM3A LOXL4 PIR CCN1 TMEM86B NQO1 TRPM6 PPP1R1B HAP1 CCDC74A HGD CNKSR3 SLCO2A1 NR4A2 CHST13 CYBRD1 DEPTOR ACTR3 ALDH3A2 PRDX2 CTSV DHDH PRADC1 NBL1 RAB37 KDM1A CNFN CYB5D2 TMEM151A MRAP2 GGCX REEP6 SLC45A3 AKR1C4 TRAPPC6B TXNRD1 IFITM1 CITED4 NEDD4 RARRES1 FHL1 TAGLN RPN2 NES MMP28 CORO6 COL5A2 DHRS9 AKAP12 PTPRR ST6GALNAC1 THBS2 HLA-DMB KRT80 PIP4P2 EEF1A2 CSTB CLDND2 FABP3 DPP4 CAPN9 DPYSL3 SGK1 CA9 ITGB4 ALPG PMP22 NRG4 ADAMTSL5 HMGB3 AKR1C2 CYB5A PSAT1 UPK3B MMP11 IGSF3 TIMP2 HLA-B PAPSS2 ADSS1 ALDH1A1 RAB31 TRIM36 PGAP6 RENBP FUT4 VSTM2L GPX2 DUSP5 SRXN1 MEP1A HSPA12A PRNP OSGIN1 CTSH CD36 HRCT1 MPZL2 ADAM28 ITGA10 IGFBP6 PLA2R1 BTD SELENBP1 HLA-DMA ARSD GAST CPVL HPGD REG4 MAP1LC3A KCNMB4 IGFBP3 VASN
Column: 13258_2014_253_MOESM4_ESM.xls-Sheet1-SYMBOL
Caption: Supplementary material 4 (XLS 686 kb)

Genes (154): HRCT1 AKR1B10 SOD2 AKAP12 APP CYB5D2 NRG4 CORO6 DUSP5 AKR1C2 HLA-DMA ASPH CCDC74A TMEM151A IGFBP6 KDM3A DPYSL3 SLC35F5 GPX2 CA9 TMEM86B PLA2R1 MMP28 HPGD FUT4 SLC45A3 ALPP ACTR3 VSTM2L CTSH RAB31 HSPA12A ADAM28 TRAPPC6B ALDH3A2 NR4A2 DPP4 MPZL2 ARSD MGAT1 CSTB TGM2 CYBRD1 CPVL REG4 TFF3 NFE2L2 SGK1 IFITM1 GGCX CCDC34 CNKSR3 COL5A2 KRT80 ME1 PTPRR CTSB SRXN1 RGS10 CTSV PLA2G10 DEPTOR ITGA10 DHDH CITED4 CHPF REEP6 DHRS9 MPRIP SLC2A5 TRPM6 TAGLN LOXL4 LGALS1 PIR FABP3 OSGIN1 IGSF3 CCN1 NQO1 FHL1 CXCL5 UGDH MMP11 CNFN AKR1C4 PPP1R1B PIP4P2 KCNMB4 HGD ST6GALNAC1 MTR UPK3B PAPSS2 SELENBP1 EEF1A2 PRNP SERPINB5 NES SLC16A5 SPDEF TFF1 CYP1A1 ZNF467 KDM1A HLA-DMB ITGB4 HAS3 TRIM36 PSAT1 BIN1 TIMP2 ALPG MFSD1 PMP22 CD36 MEP1A BTD RENBP IL32 PRDX2 RPN2 HMGB3 CHST13 ABCC3 ALDH1A1 EPHX1 PGAP6 IGFBP3 GAST ABCB6 VASN CYB5A RAB37 THBS2 CD7 CAPN9 HLA-B ADAMTSL5 HAP1 KISS1 NBL1 NEDD4 SLC35A3 TXNRD1 ADSS1 MAP1LC3A CLDND2 SLCO2A1 RARRES1 ASGR1 SHANK3 ALDH3A1 PROS1
Column: 13258_2014_253_MOESM4_ESM.xls-Sheet1-ILMN_GENE; 13258_2014_253_MOESM4_ESM.xls-Sheet1-TargetID
Caption: Supplementary material 4 (XLS 686 kb)

Genes (377): CYP4F8 NAF1 CYP1B1 ACOX2 PTGR1 MOB3C PGD MPL SPINK1 DBF4B MKNK1 CAB39L ANKRD36B FTH1 SPATA2 SLC7A11 TNRC6C FLYWCH2 OLA1 FCER1G FANCD2 SEC61A2 HIPK2 CD19 SRXN1 CBR3 PTPN6 MSANTD3-TMEFF1 UGT1A6 UBE2I ATXN2 ARHGEF18 YIF1B ALPL SYT13 NCOA3 GLRX TRIM15 FFAR1 YPEL5 MLLT11 SERP2 DMXL1 CROT TCF15 CNTNAP3 PLEKHA5 CPT1A CD58 TMEM267 FOXF2 SLC25A51 TRIM46 GLA ALDH1A1 ITGB2 RGS3 SRC GPX2 SERPINE1 UCN ALDH3A1 PLCG2 MZT2A FZD7 WDR74 CECR2 G6PD EPS15 HOXB2 UBC HAAO RPS21 MEGF11 DENR CYP4F2 EXOSC6 KCNQ3 RASD1 FANK1 ARHGEF15 KIAA0319L TMEM9 CACNA1G ASPNAT SHC3 TRAF3IP2 AKR1B15 CXCL1 TGM1 KRT39 SHARPIN PACC1 XPNPEP3 KISS1 CCDC9 ALOX15B TSKU CELA2A VAC14 LRP1 ASPH PPP2CA PSMD10 UQCRC2 ABHD3 RAC2 TMEM164 RABL2B SQSTM1 ING3 TNFRSF12A PKDCC PFN2 DNAJB4 HNRNPH2 PCNX4 RNF32 SMAP1 AK7 AKR1C1 PDS5A CYP4F12 RIMKLA TALDO1 ZBTB46 ACTB TERT ECHS1 DPH6 ABCC2 S100A2 OXER1 KLF17 TTC9C MEGF9 CA2 SLMAP MIA3 NXPE3 ZNF222 GSTM3 GSTM4 MAGEE1 HCFC2 ZNF587 PDE7A CEACAM6 SH3BP5 RAPGEFL1 RPS2 QTMAN ME1 SEPSECS CTSL GSR IL4I1 AFDN FAM241A ZMYND8 RUFY4 HDAC9 SYNM RHBDL2 PPP3R1 FHL2 SMIM14 PIGL ZMYM2 WDR33 DEF6 UGDH OPN1MW FADS1 LGALS3 RSPH1 ARHGEF10 SULT1A2 STAG3 SLCO2B1 ELMOD3 DDX6 AKR1B10 GSTA4 CYS1 HGD FTL L3HYPDH SLC47A2 CLDN16 RIIAD1 SLC40A1 AK8 SH3PXD2A TCAIM TMTC1 CCDC142 EPHX1 CELF3 NRCAM JAG1 CCL20 NOTCH1 WDR5B B4GALNT1 CYTH1 KLHL8 ARHGAP32 MMP14 KLRC4 OSGIN1 SEL1L3 MKS1 ANKRD13C DQX1 STARD13 IL18RAP TGM6 HES2 RUNX2 TOX2 ABCB6 NDRG4 TPM3 ITGB1BP2 RAB5IF RAB15 CYP2J2 RASL10B TPPP CACNA1H AKR1C4 PIR VSIG10L MCTS1 TBCD PTMA B3GNT9 ZSCAN31 HBQ1 GAS1 ADM DLX1 SYT8 ZNF7 FAM110C ATL2 AKR1C3 CLN8 LANCL3 EID3 POGZ ALKBH3 C1QTNF1 CHST2 GNG11 KLHL26 KRTAP10-12 SLC44A2 HTATIP2 S1PR4 INKA1 PRDX1 ALDH3A2 ETV1 GCLC CHRD GLS ABCC5 AKR1B1 DDB1 PXN ZZZ3 FBXO2 ASB8 PPIAL4A P4HTM NCK2 MIA2 EBLN2 ICA1 PPIA LTB EBPL FGD2 NPL ACTMAP MTCP1 PIGB ORMDL3 FZD9 TES CLDN24 UGT1A8 SETD5 INPP4B JAG2 STPG4 TCF7 KDF1 EDAR NMB CLDN2 MORF4L2 GRK5 TNK2 GRHL3 RPL8 POGLUT2 COQ5 LDAH TXNL4B SUMO3 JDP2 AADAC CNPY4 PLCB1 SELENOW MICB RASA4 RIT2 BCL2L10 NFKBIA CD247 HNRNPU RNF207 LONRF2 CYP4F3 SLC35G5 HSPB1 STXBP1 TXNRD1 SZRD1 SLC6A9 NPHS1 GDPD3 ABHD4 GIPR TM4SF19 GTF2IRD2 CBR1 MPC1 SPSB1 SECISBP2L NUMBL GNGT1 EEIG1 MX1 JCAD PATE2 TTC3 LRRC8B SLC46A3 ADAT2 SYNJ2 C11orf86 TNXB LBH ABCC3 TNNI3 PSIP1 KRT32 BBS9 STAT4 SPDYE2 PLAAT5 OR1D2 SYT12 KRT19 SMN1 HMOX1 CENPI UNKL TRIP12 NQO1 KRT18 DHTKD1
Column: 13258_2014_253_MOESM3_ESM.xls-Sheet1-GeneSymbol
Caption: Supplementary material 3 (XLS 1103 kb)

Paper: PMC4269820
